Paper: PMC12615416
Source: Rummagene, which extracts columns of genes from supplementary tables. Genes are given as human symbols even where the study used another organism, and not in the table's order.

Column: Table1.xlsx-Sheet1-Unnamed_1
Genes (23): TINAGL1, PGF, AQP1, DIO2, SLC14A1, ID3, ANGPT2, PPM1L, MFAP4, CLU, THBD, COL21A1, PDK4, IFIT3, COL8A1, SORBS1, INMT, NR4A1, KCNT2, APOD, C1QTNF2, LUM, CRABP2

Column: Table1.xlsx-Sheet1-Unnamed_7
Genes (61): HEYL, SFT2D2, MFAP4, PHLDA1, MEDAG, KCNT2, CX3CL1, C1orf198, SAMD9, GSN, NIBAN1, SOCS3, TINAGL1, CLU, PDGFRB, FMOD, C1QTNF2, PGF, SPP1, INMT, SYNPO2, RHOB, FBLN1, AHR, C7, BHLHE40, CALHM2, FOSB, COL21A1, PLAT, TENT5A, THBD, STAT1, S100A10, IL33, ADAMTS1, IQSEC1, EMP2, SLC16A4, PTMS, PDK4, PID1, CXXC5, APOD, SLC40A1, BST2, CRABP2, CSF1, PRELP, CASP4, RND3, LAMA5, LMOD1, NES, TXNIP, FOS, EFHD1, LRRC32, IRAG1, ANGPT2, LUM

Column: Table1.xlsx-Sheet1-Unnamed_13
Genes (53): IFIT3, ADAMTS1, APOD, PDGFRB, CX3CL1, INMT, ANGPT2, IQSEC1, SYTL2, GSN, FOSB, LUM, PGF, PHLDA1, PPM1L, THBD, CXXC5, BHLHE40, GALNT15, TXNIP, PTMS, CLU, HEYL, EMP2, C7, C1QTNF2, AHR, LAMA5, FMOD, CALHM2, NES, NIBAN1, SAMD9, PDE1A, ECM2, LRRC32, MFAP4, TINAGL1, TIMP3, KCNT2, PDK4, CRABP2, XAF1, EFHD1, TNC, PRELP, CSF1, COL21A1, ID3, COL8A1, FBXO32, ZFPM2, IRAG1

Column: Table1.xlsx-Sheet1-Unnamed_19
Genes (78): CDC42EP3, FBXO32, ANGPTL2, FKBP7, MT1E, VCAM1, NTN4, FLRT2, BRD2, DAAM1, CALHM2, GJA1, FOSB, NNMT, MSC, APOL6, F2R, MAP1LC3B, TRIB2, EGR1, TINAGL1, DPYSL2, MARCKS, PPP1R15A, ID3, POGLUT3, ERG, MYH10, FOS, ANGPT2, CXCL12, SYNPO2, IGFBP3, CREB3L1, COL5A1, SOX4, CYP1B1, MFAP4, ANO1, TPM1, CEBPD, COL1A1, PDGFRB, GALNT5, PPM1L, COL3A1, TMEM47, SLC44A1, CDH11, SMIM14, C1RL, IRF2BPL, MIMS2, LUM, PBX1, LRIG1, MICU1, ABCA8, CTSO, RNF152, CCL2, KLF2, TIPE3, COL8A1, PLSCR4, CCDC47, FIBIN, SBNO1, SPRY1, TNXB, COL4A1, BCAT1, DIO2, FAXDC2, SULF1, LMOD1, TNFAIP6, ARID4B

Column: Table3.xlsx-Sheet1-Supplemental_Table_3_Migration_and_Proliferation_Genes_with_Corresponding_Adjusted_p-values_and_log2FoldChange_Values; Table3.xlsx-Sheet1-Unnamed_5; Table3.xlsx-Sheet1-Unnamed_10
Genes (23): SOX8, PDE3B, EPHB2, ABCB1, CITED1, CCL8, DOCK8, CCL7, FGF18, SEMA6C, PTCH1, MMP12, RASGRP1, NES, RHOV, PTGDR2, TLR9, CX3CL1, BMP4, ANGPTL2, FGFR4, AQP3, PTGES

Column: Table4.xlsx-Sheet1-Supplemental_Table_4_Volcano_Plot_Comparisons_-_Differentially_Expressed_Genes_DEGs_Annotated_by_Function
Genes (204): SPATA4, HTR2A, ARFGEF3, LONRF3, ST6GALNAC2, SAMD12, INHBE, DEPP1, B4GALNT3, KLHDC7B, OAS1, LUM, CD22, TG, BEST3, CALHM4, LUZP2, MYH15, BLK, MRC1, MYH14, MAP2, EXPH5, IL20RB, REM2, ZPLD1, DIRAS3, CORO7-PAM16, PTPRC, OLAH, C9, TMEM200C, HTR2B, TM6SF1, KRT81, GJA5, NEURL1, IFIT1, DDIT4L, RGS7, LRP1B, ADM2, AMZ1, ZNF185, ERMN, CMPK2, SULT1E1, MARCHF10, GDF9, NRXN1, GALNT13, CCDC141, ASPNAT, INMT, SUCNR1, SLC7A8, ZBED2, ST6GALNAC3, TWIST1, CDKL4, GBP5, RAB33A, TMEM119, RTL9, PDE1C, TENM2, CXCL11, GRIA1, MX2, TRIM14, PTPRZ1, H3C4, TMEM184A, SPATA31G1, ARHGAP9, MYPN, IL6, CDH18, CCDC62, CCN4, EPGN, ADGRV1, IL37, HOXB9, TMEFF2, KLF15, COL21A1, PRXL2A, MYH8, SCRG1, KCNT2, TNFRSF9, RASL11B, GABRR2, CP, ANGPTL3, RAB39B, PTGES, PCDH17, TDO2, KRT34, ERBB4, CYP26B1, SGCG, LOC124904411, CCNA1, MX1, BANK1, SPATA6L, OASL, FHDC1, SLC5A11, EN2, NLRP10, APOD, RGCC, C8orf44-SGK3, ABCB11, SOX5, GRM1, PDE9A, HKDC1, CDH5, CTNNA2, LRRC19, PALM3, SPX, RASL12, BATF2, TSPAN11, GPR37L1, CNKSR2, SLCO2B1, MYZAP, ELL3, ALOXE3, TRNP1, DLL4, COLEC12, ATP6V0D2, CDH19, RAB11FIP4, SIM2, NEURL3, CPN2, NEFM, CCL7, PTGDR2, ANKRD1, TC2N, ALOX5AP, TCHH, S100P, C5AR1, MFAP4, COL25A1, PAPPA2, CXCL10, USP18, CHST1, P2RX1, ELOVL7, OMG, PCDH1, LRRC15, SP6, SH3BGR, TOX, IFI44L, ADAMTS18, ELF3, TGFA, GREM2, ERVV-1, SLC6A9, CBLN2, CLIC2, NCF2, EPSTI1, IL19, USH2A, LAMP3, FUT1, TAGLN3, RIMS1, BMX, HTR1D, KIF1A, TMEM236, ID1, PENK, SYTL5, SHOC1, CD36, HRK, SMIM34, CFP, HERC5, PCK2, PDE6A, ACTN2, JPH2, NEDD9, GLYATL1

Column: Table4.xlsx-Sheet1-Unnamed_5
Genes (922): KCNJ2, ANXA10, EXPH5, TIPE1, EPHB6, SEC14L6, AVIL, OASL, PTGS2, LRP4, TTN, SEPTIN6, NHERF1, FSTL3, EMP2, NLGN1, AGTR1, STAT1, COL27A1, CRACR2B, AOC3, RAB33A, TMEFF2, MOSPD3, TAMALIN, LZTR1, SEMA3B, LMOD1, STARD8, VEGFD, CSF2RB, EFR3B, SCRG1, EVA1C, CD40, LUZP2, HTR2B, ARHGEF28, LINC02798, IL33, TMCC2, HERC6, CYP26B1, TC2N, SH3BGR, SYT7, FGF16, S100A10, IL17RD, HOXB9, TNFRSF10D, CHRNA3, DOK3, ASRGL1, STAR, TENM2, DDIT4L, ST3GAL5, OLR1, DDR1, USH2A, F11R, SERPINF1, PTPN22, CPNE7, BOC, OXTR, LETM2, NLRP10, ATP1A3, ROR2, CILP, PDZD7, RBP5, DISP2, PAX8, FLRT3, ARHGEF3, CSRP2, MARCHF10, ROBO4, EREG, RASSF5, HID1, LRRC19, OSBPL5, FMNL3, NIBAN1, PITX3, TSPAN33, STYK1, SUSD4, IQGAP2, PLEKHF1, ACHE, UNC79, THSD7A, FRMPD4, TUBAL3, ARHGAP25, PID1, ELMO1, AREG, KRT15, TGFB3, FGFR4, IGSF3, CDH18, PTK7, DLL4, ARPP21, RARA, LEKR1, COL5A3, KNDC1, CSF3, TXNIP, ITGA2, NTNG1, LAMP3, ARHGAP27, PIANP, MSRB1, ACP7, STARD10, MFAP4, SCN5A, SERTAD4, PAPPA2, PIK3C2B, ATP6V0D2, ITGA7, PDLIM3, SP140, LIMK2, LFNG, PCDH17, GDF15, AXIN2, ELAPOR2, MYCL, COLEC12, AACS, SCN2A, RAMP2, SYNPO2, ELL3, SLC8B1, KCNN3, SLC40A1, TNFSF13B, PDE3B, PDE1B, FGD5, SCARB1, ANKRD34B, NPPB, CMPK2, TTYH2, EPB41L4B, RENBP, HOGA1, PTGER2, C3AR1, KRTAP2-3, GPR162, NCF2, ARRDC1, SPON2, LSMEM2, ADGRE2, SPATA4, ALDH1A3, ANKLE1, RELN, KANK3, SCN4B, LIMS3, ARRB1, DDN, RND3, ZNF235, DNAJC12, MKNK2, CHRM2, CDH24, TFEB, IGDCC4, MYOC, ESM1, LAPTM5, EHF, SOX8, CALML6, CBFA2T3, NRARP, CHRNA1, TTC29, EFHD1, PRELP, PCLO, UBQLN4, NRG1, ARHGEF17, MMP25, F2RL3, SPINT1, SLC23A3, CLMB, TCF3, NEK10, TREM1, C6orf58, ERCC6L, RIPK2, CLIC2, OAS1, ST6GALNAC2, KRT81, MPP4, VWA1, PRLR, GMNC, PIM2, OTULINL, ZDHHC22, ERFL, PCDH9, PLEKHG4B, ANKRD1, TMEM255B, CISH, UBQLNL, OAS2, LRRC15, TNFSF18, FHDC1, INMT, GPD1, SHROOM3, IL1A, EFCC1, TDO2, EEIG2, BACH2, GCKR, TUB, CITED1, CP, MYH8, COL25A1, FBXO2, TNFSF10, SAMD9, GPR39, KLHDC7B, DEPP1, CLEC14A, RAB39B, RASGRF2, CLEC3B, TEX2, GLIPR2, ADM2, PTGES, MYO16, IRAG1, NES, PHACTR1, MEOX1, TRIB3, PRR5, BCAN, MGAT5, PTPRC, GCNT2, LRRN4, B4GALNT3, MYPN, DENND3, CIITA, KCNG2, VWA5B2, ADGRV1, TACC2, SH3PXD2A, STARD5, PTGDR2, IRS2, MEDAG, GRIP2, ZNF423, CPXM1, MAB21L3, ASNS, TAGLN3, RAET1E, ELFN1, TESK2, RAB38, SHF, MSR1, PCSK6, FAM229A, TGFA, HEYL, INKA2, AQP3, CSTA, OGN, FBXO41, G0S2, HTRA3, TRIM3, DTX1, DMBX1, C2CD4B, IGFBP2, CIB2, LMX1B, LRRN4CL, EVI2B, CD96, MAP3K14, CDH6, LIF, RAB37, GRK5, GLS2, SMIM1, HPX, PDK4, PRDM6, SERPINA1, TMEM156, PDE1C, CLDN1, GSTM4, WDR17, XDH, IFITM1, CDH19, LAG3, DTX3L, RELT, PLEKHG3, HKDC1, ZDHHC18, KLHL10, ABCC3, CDON, RAB27B, TMEM119, ERVV-1, GMIP, ELOVL7, CDX1, MIGA2, SMARCD2, C2orf92, RTL9, VENTX, SLC16A4, CNBD2, SPACDR, B3GNT7, STK32A, DHRS9, ERO1B, GXYLT2, SLC44A5, CPEB1, ANKRD13B, DDIT3, GSN, HEPACAM, CELF6, ABCA13, GK, ASS1, ARID3B, C6orf132, HS3ST3B1, RGCC, RAB42, SLC22A15, ARHGAP9, BAIAP2, AGMO, TRIL, GBP5, SERPINA5, PTPN7, SAMD3, MYO7A, CDKL1, FAM174B, GHR, AQP10, PSAT1, ADAM33, RGS7, SLC6A9, FRMPD3, SPATA31H1, RALA, LOC124904411, IL24, SULT1B1, RP1, CAPN5, RIGI, ADGRG1, HAS1, HES2, DZIP1L, C8orf34, CCL7, EYS, PCK2, GLDN, SULF2, FNDC5, RASL11B, GPR84, HRCT1, SOCS1, KIF1A, IFI44, KCNK2, SLC2A4, SFT2D2, CYP26C1, SSTR1, SH3TC1, CSF1, FBLN5, PARD6G, TRIM62, DUSP9, IL20, EIF4A3, MX1, RNF122, COL8A2, MAN1C1, TARS3, RHOV, DKK2, TMEM200C, NINJ1, NEDD9, TSLP, CX3CL1, AKAP19, FMOD, HAS2, FAM43B, C11orf96, ALAD, CGN, CA11, TRPV1, TSGA10IP, CLSTN3, HAS3, RBP1, DDX60, RNF43, PRKG2, NR1D1, DHRS2, IGFBP1, TRPV3, SNX21, SLC4A11, BLK, CALB2, HAPLN3, FBXO39, MYH14, KCNT2, AHR, ST8SIA4, CCNA1, INSC, MCHR1, CCL8, NAMPT, MCTP2, BMP4, CSPG4, PDGFRB, CCN4, WNT2B, EMILIN2, HTR2A, SHISA2, RASL12, AKR1B10, LIPH, ANGPTL3, APOL4, FER1L6, CXCL10, PALD1, TNFSF15, CASP4, MRGPRX3, FUT1, FGF2, MTMR7, MACC1, FAM186B, BAIAP3, ARMC5, HTR1D, OMG, HIVEP3, SLAMF8, DACT1, ESYT3, HBA1, N4BP2L1, GSDMB, ANXA3, AOX1, KALRN, RHOB, IFIT1, CSF2, BMP2, PARP15, TLR9, IL1RAPL1, SLC7A11, LRRC39, TMEM200A, SLC26A4, GPR68, PLD6, KCNK6, ENPP4, GDPD5, CTSH, CYP26A1, ENTPD8, S100P, PTPRE, HAAO, ZSWIM5, TMC6, KDR, ANKRD18B, THBD, SUCNR1, C10orf95, PDE9A, ELF3, CYP2B6, NR3C2, RXFP1, POU3F1, IRF7, ZNF280A, DOCK8, STEAP1B, NRXN1, CCDC141, RSAD2, CXCL11, CAMK1, PTMS, PHETA1, CD163L1, GADD45B, PLK3, CYP1A1, SLC4A4, ABCB1, STOX2, CHRNA9, TIGD3, C1orf198, SLC8A3, GATM, ANXA8, ZNF878, BCL2A1, C9, SERPIND1, RASSF2, TSPAN11, ASTN1, P2RX5, ZPLD1, ASDURF, KLHDC8B, LOX, CILP2, NEURL1B, CNKSR2, RNF39, DKK1, STX11, PRUNE1, MISP3, ANGPT2, PEX5L, DHX58, BST2, EEIG1, CLDN14, DGKG, H2BC18, PTPRZ1, BIRC3, TENT5A, PTCH1, TRAF1, ADPRHL1, PTPRU, VSTM5, SIPA1, KRTAP1-5, PRRT4, DLK2, PTPRQ, TMEM140, RUNX1T1, RGS18, HIC1, ADAMTS4, CCL11, SOCS3, ALDOC, CACNA1C, MERTK, NABP1, TOX2, KCTD8, ZNF799, UBD, OSGIN1, HSPA6, SPATA31G1, CTNNA2, SH3BP1, CLSTN2, CMKLR2, IFIH1, CYP3A7, SCUBE3, C1QTNF6, EPSTI1, ADAMTS1, FBXL22, LLGL2, MRAS, XIRP2, COXFA4L3, KANK2, CD22, SYNE3, ADH1C, FYB1, RALGDS, COL2A1, ISG15, TRNP1, HPCAL4, CRABP2, SLC35F3, JAM2, COL21A1, IMPA2, SUPT20HL1, RASGRP1, GAS2, SPX, KIF26A, BNIPL, KLHL23, TSPAN6, ZBED3, SLC8A2, APOD, SLC7A8, KRT19, DDX60L, TMEM51, PLAU, PTPRH, ONECUT2, MYEOV, KRT80, IL1B, SEMA6C, LUM, FAM169A, VTN, IL6, FBLN1, SOX5, WHRN, PDE2A, PAQR9, RBM44, ARFGEF3, UCP2, AMZ1, SPECC1, SCN9A, DGKB, RIMS1, NTN1, SNAI3, CFAP54, ADAMTS18, UCP3, RBM20, SLC26A8, SPP1, SELENBP1, ZNF296, ASIC1, PRXL2A, LDB1, CHN1, NHERF2, BEST3, OSTN, CCDC9B, KREMEN1, NCKAP1L, SGCG, SUFU, MICB, H3C4, TWIST1, CHDH, NTF4, PTGER1, ABCB11, C1QL4, GRB7, H4C16, SMCO4, PRRT1, CCL20, SLC6A15, FOS, NXPH4, SH3BP5, KLF5, N4BP3, KLC3, CECR2, DMPK, GASK1B, TMC4, GSTO2, KLHL38, RSPO3, UNC13C, SPOCD1, ACOT12, SLC6A17, PPFIA3, GALNT16, SEMA6B, GDF9, MYZAP, PAK6, B3GALT2, NAV3, SMIM34, KBTBD11, GSAP, PGF, FAM89A, P2RX1, PGBD5, ENTPD1, H2BC8, PTDSS1, ZNF804A, SLC6A7, CD36, BMX, PRKCD, NXPH3, SH2D5, CHST6, SPRY2, PTPRR, CHAC1, SERPINB2, LPAR2, NPTXR, GJA5, SOBP, OLAH, PDGFRL, LRRC32, LYPD5, GIPR, CALHM2, MX2, ADTRP, SHPK, CBLN2, DOCK3, TTC9, PCDH12, CYP2E1, GRIN2C, SLCO2B1, ACSS1, UGT1A6, SSTR3, SHOC1, TFEC, AKAP6, RAB11FIP4, BRCA2, TUFT1, INHBE, FPR1, ITGB1BP2, CPN2, SLC43A2, C1QTNF2, RGS4, SEPTIN3, MUC19, IFI44L, NOD1, GRM1, EDN1, LAMA5, TRIM55, IL33R, CCR4, GRIN2A, TNFSF14, GABRR2, DNM1, PXYLP1, ADAMTSL2, SAMD11, CCRL2, DTNA, SSTR2, PDC, DTX4, IL1RN, WNT9A, MICALL2, KRT34, ADRA1D, REPS2, FAM117A, PARP12, E2F7, AHDC1, BHLHA15, DENND2A, ADCY5, DAW1, EPGN, LOC124900217, GJA3, ST18, EFNB1, CCDC62, STON1-GTF2A1L, STC2, ARHGAP45, BATF2, CAMK2A, C7, GRB14, FRMD5, H4C14, IKZF2, CACNG6, ERBB4, BHLHE40, TAC1, LCP1, IL20RB, LRRC71, CARNS1, PHLDA1, SPMIP1, ST3GAL4, DMBT1, IQSEC1, ESYT1, CXXC5, NRXN3, ADRB2, IFIT2, WNT11, ACVRL1, PLAT, USP2, KAZALD1, SACK1F, GRM2, IL11RA, SLC51B, HORMAD1, EID3, NLRP14, HES7, ZFP92, TAC3, IFFO2, PCDH1, ARSI

Column: Table4.xlsx-Sheet1-Unnamed_10
Genes (790): OAS2, CTRL, PRKG2, CRACR2B, CMKLR2, IKZF2, RASGRP1, FGD5, AACS, SPATA31G1, SLAMF8, DZIP1L, CHRM2, ELOVL7, PARP12, CGN, SORL1, EEIG1, P2RX1, SCN5A, GBP5, ARHGAP45, PITX3, CA9, SERPINA3, CYP1A1, SH3BGR, F12, PLEKHF1, STC2, NRXN3, SOBP, ESYT3, CPN2, NES, DOCK3, WHRN, CYP26A1, SOX8, SLC29A3, CXCL2, COL5A3, EMP2, TNFRSF10D, PRRT1, SLCO2B1, LAG3, SUCNR1, CHST6, PTPRR, STYK1, TCF3, FOXQ1, AQP3, DMBX1, SLC8A2, PCLO, IL17RD, CCN4, OXTR, EVI2B, SPRY2, TEX2, SCN9A, PTPRC, PPP1R3C, EFCC1, TWIST1, ART3, SHROOM3, STOX2, SLC7A11, BMP4, DTX3L, SLC44A5, C7, OAS3, TARS3, NRARP, H4C14, GLS2, CD36, ECM2, ZFP3, GRIN2C, SH3GL3, ITGB1BP2, DAW1, IQGAP2, LONRF2, FNDC5, IL6, NEURL1B, PTPRE, TTC9, RNF39, ZNF804A, ERBB4, HAAO, TCIM, CYP26B1, BNIPL, SLCO4A1, RBP5, IQSEC1, SPINT1, ST6GALNAC2, ANKRD13B, SSTR2, H4C16, USH2A, BATF2, TXNIP, FRMD5, ZNF280D, SLC4A4, CA4, ANKRD34B, HTR2B, TRPV1, SHF, BAIAP3, ROR2, HES2, BMX, SLC7A8, CIITA, ARHGEF3, DNAH6, UGT1A6, CBLN2, LSMEM2, AKAP3, KREMEN1, FAM186B, TSPAN15, LUZP2, SH3BP1, CLEC3B, MMP25, RGCC, HBA1, CIART, ANGPTL3, GPD1, GADD45B, FER1L6, LCP1, NAV3, CP, RNF43, TFEC, GJA3, IL1RAPL1, SHISA2, OLR1, TMEM51, NCKAP1L, SPX, ABCA12, CCNA1, HPX, HIC1, TMEM151A, ANXA3, SRSF12, OLAH, TNFSF13B, PTPRH, HRCT1, SUPT20HL1, HS3ST3B1, ARHGAP27, SERPINA5, SEMA6C, TMC6, SAMD11, KIF26A, OAS1, TUFT1, NPPB, KLHL38, JAM2, MX1, TDO2, ZBED3, GRPR, MUC19, GATA3, HTRA3, TNFRSF9, IRAG1, MAB21L3, LAMA5, THSD7A, PCDH9, DHRS9, ACTN2, LRRC71, ESPN, MAP3K21, TIPARP, CEBPA, KLHL10, GPR158, ZNF280A, ST18, TGFB3, SPMIP1, DBP, KRT34, CCR4, HOXB9, GDF10, PPARGC1B, C11orf96, ADM2, EFHD1, POU3F1, CISH, TRIL, TRPM3, BHLHE40, KCTD16, IFIH1, PGBD5, NAMPT, CHRNA1, ELAPOR2, KRTAP1-5, RELN, PLEK, GRM2, IFIT2, LAMA3, IFIT1, ZDHHC22, TRPC4, PNPLA3, IL34, MCOLN3, CLDN1, SCN4B, AKAP19, LLGL2, ST3GAL4, CAMK1, LGI4, KCNJ2, AMZ1, COL25A1, PCK2, SYNE3, SAMD5, HSD17B6, NPTXR, PHLDA1, PTMS, ARMC5, KLHDC8B, MSRB1, ZNF114, GLDN, GUCY1A2, RENBP, EFR3B, MOSPD3, MICALL2, TMEM200C, GPR37L1, PLEKHG4B, CTSH, SEMA6B, SLC26A8, IMPA2, ST3GAL5, LRRN4, INHBE, G0S2, PRR5, CCRL2, PTCH1, ZNF423, CSF1, F11R, SNX21, NRG1, RIMS1, TRIM62, PRELP, LAPTM5, DKK1, HMOX1, AGTR1, IMPG2, KDR, SLC8B1, EPSTI1, TRIM67, ADAMTS1, AVIL, SEMA3B, PTPN22, ARHGAP9, ELL3, RP1, SP140, TSLP, BEST3, PTPRU, HSPA6, SLC23A3, MAN1C1, DEPP1, NPIPB7, ALOX5AP, RAB33A, APOL4, DKK2, ACSS1, TMEM119, C6orf58, PRRT4, GDPD5, DHX58, BEX2, ADAMTSL2, EYS, IGSF3, KLHDC7B, PGF, HIVEP3, EIF4A3, ADGRV1, VWA5B2, ASTN1, GRM1, TNK1, MCTP2, FBXO39, DDIT3, TSPAN33, FBXO2, INMT, ABCC3, PTK7, FLRT3, BAIAP2, FRMPD4, OSTN, MACC1, ACP7, ZDHHC18, ADPRHL1, SLC2A4, RBM20, SLC22A15, ITGA2B, IRS2, GCKR, BOC, PTPRQ, P2RX5, FHDC1, KALRN, ERO1B, NIBAN1, DUSP9, CDX1, NR3C2, GALNT16, OTULINL, RARA, DMPK, EXPH5, HID1, ZNF396, HDAC9, PDGFRB, SP6, CITED1, DMBT1, MYOC, OTOGL, CTNNA2, GCNT2, ARRB1, ADAM28, LUM, NRXN1, HEYL, HOGA1, BANK1, CSPG4, DTX1, GRIP2, PTPN7, PAPPA2, LRRC19, CCDC141, C1QTNF2, NINJ1, FAM174B, SCUBE3, RAB39B, MYZAP, RASSF5, KRTAP2-3, PIANP, ESM1, SMIM34, MKNK2, PXYLP1, SHANK1, STARD8, CRABP2, KCNN3, UCP2, MARCHF10, SULT1E1, NTN1, CPXM1, KLF5, PLD6, KCNG2, FUT1, LMX1B, GATM, MRGPRX3, KAZALD1, CDH18, LDB1, NUAK2, CCL7, LIF, HERC6, FAM89A, STK32A, MYO16, CNKSR2, MCHR1, KBTBD11, RSPO3, FRMPD3, LRRC15, OSGIN1, TAC3, TAMALIN, CALHM4, PCDH17, SSTR3, CILP, DDX60, ASIC1, ARFGEF3, C2orf92, NXPH3, IL20, SLC51B, BCAN, TAC1, UBQLN4, DDN, TRIB3, PLAC1, ART4, NEK10, DOK3, MGAT5, MAP1LC3C, CILP2, RELT, GALR2, IFIT3, CXCL10, PDE1A, UNC13C, ADTRP, CCDC62, NHERF2, H2AC11, PDE3B, CSTA, CFAP54, PALD1, FOSB, NR1D1, N4BP3, GMIP, AHDC1, TSPAN11, STARD10, TNFSF14, PSAT1, MFAP4, ANXA8, CLDN14, KIF1A, F2RL3, PLEKHG3, COLEC12, HES4, DLL4, H4C8, MYH8, DLX2, GDF15, CXCL11, BHLHA15, CAPN5, FBXO32, ADAMTS4, FSTL3, ARPP21, TRIM3, ERFL, GYPC, EMILIN2, ABCB1, NXPH4, LRRC39, PRKCD, PTPRZ1, H2BC6, EFNB1, AHR, FBXO41, SHOC1, TNFSF18, SACK1F, SLC4A11, PATL2, MXD3, GLIPR2, IGDCC4, DGKB, SCRG1, ARHGEF16, WDR17, GRIN2A, ASRGL1, COL21A1, USP2, MISP3, VEGFD, TMCC2, ADAMTS18, GALNT18, BCL2A1, SCARA5, WNT10B, OASL, REPS2, PCDH1, BLK, DISP2, IL20RB, TMEM74B, IGFBP1, TNFSF10, CHRNA9, PIK3R6, PDE1C, LRRN4CL, PDE1B, TTN, ZPLD1, GXYLT2, ACVRL1, E2F7, BACH2, CALHM2, CMPK2, CARNS1, ANKLE1, TEAD4, KLC3, AKAP6, ADRA1D, CBFA2T3, RSAD2, VSIG1, RIMS2, DENND2A, NCF2, OXCT2, XDH, RXFP1, SPECC1, HAPLN3, IFI44, TFEB, IL33R, CALML6, VIP, FOXA1, EHF, COXFA4L3, RAMP2, PDC, IL1A, WNT9A, PHACTR1, PAX8, ATP6V0D2, VSTM5, SULF2, MYCL, RAB37, CYP26C1, RAET1E, CDH24, RTL9, EPGN, KCNK6, CPT1B, MAP3K14, CLSTN3, LAMP3, KNDC1, FMOD, NOD1, PROM1, ITGA9, SEPTIN3, DTX4, RIGI, HAS3, PCSK6, HPCAL4, OMG, MYO7A, CHN1, DHRS2, PDZD7, ASS1, XAF1, C1QL4, GRB7, ADRB2, FAM43B, SHPK, PDE2A, EPB41L4B, SH3BP5, KCNT2, VENTX, H3C4, COL20A1, CD22, NIM1K, SOX5, BIRC3, SLC26A4, NLRP14, BIK, LIMS3, DOCK8, TENM2, TMEFF2, EDN1, PHETA1, FYB1, TACC2, CCL11, MX2, ASNS, SEC14L6, PTGES, SLC6A7, NLRP10, PDE6A, RAB11FIP4, MGAM, CNBD2, SLC6A9, SCARB1, CDON, C6orf132, PTGS2, PEX5L, ONECUT2, LRRC32, FGFR4, ZFPM2, DENND3, LYPD5, ATP1A3, CH25H, RHOV, B3GALT2, MSR1, ARID3B, ABCA13, C3AR1, SH3RF2, DLK2, IFFO2, DACT1, TYRO3, PIK3C2B, ELMO1, INKA1, MYPN, CCL20, LOC124904411, AREG, PTGDR2, ANKRD1, DDX60L, EREG, NHERF1, CORO2A, WNT11, KLHL23, C10orf95, XIRP2, SIPA1, OSBPL5, SMARCD2, ABCB9, RASL12, IRF7, CXXC5, CD96, CYP3A7, TRNP1, ARRDC1, CD163L1, CX3CL1, H2AC6, RGS18, ADAM33, HKDC1, HORMAD1, TC2N, SMCO4, KIF21B, HES7, ARC, KIF9, FAM169A, SLC8A3, PTDSS1, GNG7, CECR2, CD40, GSN, THBD, F5, RNF112, LFNG, UNC79, SEPTIN6, H2BC8, KLF11, LPAR2, TUB, CHAC1, EPHB6, SLC6A17, TIPE1, NEDD9, TMEM255B, IFI44L, SPON2, ABCB11, CLIC2, H2BC18, ADGRG1, CLDN16, RBP1, GPR162, SGCG, STX11, ADGRE2, COL27A1, ITGA2, PDLIM3, SPATA4, TGFA, GHR, SAMD9, CHDH, TMEM140, DNAJC12, S100P, TRAF1, CYP2E1, CHRNA3

Column: Table4.xlsx-Sheet1-Unnamed_16
Genes (151): FHIP1A, SCRG1, PDK4, KIAA0319, CCNA1, ANGPT2, CLIC2, IL33R, TINAGL1, CPA4, LPAR6, CES1, CXADR, MAL, ATP6V0D2, PIWIL2, THBD, MLC1, ARC, LIPG, SOX8, GIPR, SLC8A2, ADAMTS9, DDN, CRACR2B, TFEC, INHBE, SFN, ACHE, SPACDR, SPINT1, HES7, HSPA6, NEDD4L, KLF15, IFI30, NGFR, H2BC7, DCSTAMP, ARL14, CPEB1, CLU, TMEM52B, RELN, PF4V1, RASD2, HES2, AADAC, FOSB, PLAU, ASB2, CNTN1, DEPP1, AZGP1, CREB3L3, TAGLN3, MAP3K21, SPMIP1, RNF150, TXK, TMEM265, PIM2, B3GNT7, HLA-G, CYP4F11, AQP3, CLEC3B, ESAM, SMOC2, MYEOV, KRT81, DNAJA4, C6orf141, DHRS9, CRYAB, TMEM102, CACNA1G, NIBAN1, GPT, PDZD2, AREG, LRAT, LYPD3, SYT12, GPR87, P2RX6, GCNT3, PKIB, ICAM4, IL1RAPL1, XIRP1, SAMD11, CLDN4, TPPP, NEURL3, SMIM34, IL20RB, SLC17A7, PRG4, CYP1A1, MUC20, GDF9, BMP4, APC2, CLDN7, PLCXD3, PROX1, NRARP, TMEM88, IL24, PI3, FOXQ1, ARPP21, CHRM4, HSPA1A, SAA2, LONRF3, P2RY1, EHF, P2RY2, SAA1, PDE1C, SRL, SPANXB1, C9, CYP2B6, RASL11B, MEST, PIK3R6, SGCG, SUCNR1, EDN1, HHIP, MAP2, ZDHHC11B, MMP12, IGFN1, STOX2, NOG, LMTK3, SLC2A4, DMRT2, SPRR2D, NPIPB6, SLC6A16, DIRAS3, HSPA1B, CPA6, P2RY6, ARL14EPL

Column: Table4.xlsx-Sheet1-Unnamed_21
Genes (295): TSPAN11, TCHH, TMEM171, CPXM1, CREB3L3, CPEB1, CES1, RRAD, SYTL5, RASL12, PDZD2, TPPP, TXK, RASD2, IGSF3, ZNF521, MAL, PTGDR2, ACHE, GRHL1, MMP24, ADAMTS18, ANGPT2, CYP26B1, ERMN, ADAMTS14, PCSK1, FGF13, HAS3, CLDN4, COL5A3, FABP3, TRNP1, PALD1, ARPP21, FABP4, HRCT1, FAM163A, CMYA5, ABCC2, B3GALT2, SMOC2, XIRP1, EYA1, LMTK3, ID2, PKIB, TAC3, PROX1, HSPA1A, ARL14, PODN, GRM1, ANK1, TIMP3, IL24, PTPN5, P2RY2, ADAMTS15, MTUS1, GPR87, SCN3B, GCKR, SLC2A4, PIWIL2, MSR1, HERC5, CRABP2, CYP2B6, MAP3K21, CBLN2, ARL14EPL, RNF150, PENK, SHROOM2, CHRNA1, CLIC2, NOG, CDH6, WNT9A, ADAMTS9, COL10A1, TDO2, MLC1, PDK4, MUC19, DAW1, FRMD3, KRT34, LINC02798, CCL11, SAXO1, CHN1, UCN2, KRTAP1-5, SLC13A4, CRYAB, MAFB, SYT7, GDF15, ARC, GUCY1A2, EPS8L1, CPN2, CHI3L2, SULT1B1, HES7, RARRES2, SULT1E1, GALNT3, AKAP19, P2RX1, ANXA8, ZDHHC11B, LYPD3, ZFP57, AQP3, ITGA7, IGDCC4, PPM1L, COL8A1, ISG20, CYSRT1, MYO5B, TRIM36, GIPR, PTPRB, IL19, CALHM4, NEDD4L, DMRT2, KRT15, LEF1, CYP1A1, C11orf96, CCNA1, XIRP2, TMEM102, CLEC3B, APCDD1L, SPMIP1, DCSTAMP, FBLN5, RAMACL, H4C5, LRRN4, P2RY1, LRAT, GALNT15, AREG, H2BC7, ZBTB7C, BOC, SFN, TXLNB, KRTAP2-3, NEURL1, LONRF3, GABRR2, DGCR6, GLI1, ESAM, LUM, CHRM4, SCUBE3, C9, DENND2A, LHX4, SYNPO2L, AZGP1, SAXO2, SGCD, ICAM4, MYEOV, ZNF296, MMP3, ADAM32, TMEM119, RGCC, P2RX6, TENM2, CACNA1G, CNTN1, RASSF2, RIPOR3, SGIP1, USP2, PMAIP1, HSPA6, COL7A1, ZNF114, FAM186B, MAMDC2, NKAIN1, ELMOD1, CYP4F11, PDPN, ICOSLG, LRRC15, EPGN, GNA14, DLL4, IFIT2, FCER1G, CCK, SYT12, PEG10, BEX4, NKD2, WNT7B, IL31RA, ST14, SOX8, ALDH1A3, SLC12A8, TNFSF15, SRL, NPY4R, IL33R, ID3, PARD6B, CXCL10, GABRG3, C1QTNF2, CSRP2, HSPA1B, ACTR3C, CGN, SAA2, MFAP4, PDE4C, PARM1, PRG4, APOL4, MBOAT1, MMP12, CASZ1, CLU, DNAJA4, C8B, CD36, SPANXB1, DEPTOR, NPIPB6, SLC6A16, TINAGL1, HLA-G, BMP4, SYTL2, TGFA, NRARP, PDE2A, CCN4, KLHDC9, FHIP1A, EPHX4, ANXA8L1, GDF9, CRYBG1, TNC, MUC20, BCO2, ANXA10, MEOX1, AFF3, ID1, B3GNT7, SAA1, ZNF280D, SLC16A6, HES2, FER1L6, SLC8A2, PI3, ABCA12, SLC17A7, RFPL4A, UGT1A1, IFI30, APOD, MERTK, NOS1AP, CALB2, CLDN7, TMEM178B, TWIST1, COL9A2, CSF2RB, SLC1A3, SLC38A4, LPAR6, IGFN1, PTGES, IL1RN, C3AR1

Column: Table4.xlsx-Sheet1-Unnamed_27
Genes (744): RBM15, SLC2A3, KLF11, SMIM24, CCDC116, TNFRSF10A, TMEM129, SAA2, CEL, TRAPPC14, ZNF761, ZNF483, MTF1, MLYCD, HAS3, NSG2, POGLUT3, RAB42, TNFAIP6, CYP26B1, ATP8B3, AOC2, CAVIN2, NKAPL, ZNF473, CSRNP1, GALNT5, STEAP2, DNHD1, OBSL1, PPP1R15A, ABHD17B, FGF7, C1orf116, ZNF274, MYH4, IER5L, RECK, TSGA10, LRP1B, STK4, PPP1R1C, SIX1, DLG4, C1RL, ZNF878, RNF144A, SLC22A25, GJA1, TNXB, SAA1, PSMB9, KDM6A, CTHRC1, PIM1, ADTRP, PCDH10, TTC1, PTGIS, PIEZO2, TEAD4, LRFN5, ITGB8, BAAT, PRPH2, RBM11, ZFAND2A, MCTP1, IMPA2, TMTC4, H2BC4, CWC22, CREB5, HSPA1L, MACROH2A2, DNAH2, ZNF554, BEX2, ABHD17C, MMP25, CRACR2B, TINCR, F3, DDIT4, C21orf91, SLC7A2, ASGR1, COL11A1, COL20A1, ESM1, MICU1, CTSO, TNFRSF10D, ANO2, PCLAF, KIF1B, H2AC8, CABLES1, SYNPO2, ZCWPW1, CLEC4M, CASZ1, STX3, VCAM1, EFNA3, NKD2, WDR17, PTPRH, COL1A1, FGD4, TMEM47, GPRC5B, FAM241B, DNAJA4, KANK1, APOBEC3B, SHISAL1, PDZRN3, GAS2L3, FBXL8, CCDC47, B4GAT1, ZDHHC11, MGARP, ERG, CYB5R1, PDE5A, FSTL5, ZNF28, EGF, EPB41, RNF152, C1QTNF5, IGSF10, ARID3B, SGK1, SPMIP4, CYP3A5, TIPE3, KIF20A, CDH11, TCAP, FAM163A, DNAH10, PTGFR, TENT5B, MYH3, PLPP7, CCL8, CAMSAP3, ZNF395, B3GALT2, ATP2A1, ZNF578, COL8A1, NTN4, PAQR8, SLC25A44, TCF21, EDNRB, MBP, HDAC9, MMP11, TWIST1, CRY1, RSPH10B, MEOX1, ZNF557, ZNF433, PLSCR4, LYRM9, ZNF468, KCNAB1, DENND2A, SYNM, ZNF765, SNTB1, TNS3, CEBPD, H2BC26, FRAT2, KCTD5, CREB3L1, TTLL1, KIF5A, BDNF, ASPNAT, ZNF841, LRRC75B, CD163, SDC2, TRIP10, PKDCC, HELB, SLC7A8, STK40, EVPL, CALHM2, VPS37B, SOX6, OSR1, C1orf226, ANKFN1, SPRED3, GGACT, ROM1, SLC4A8, MAGEF1, PDGFRB, H2BC5, SDHAF1, KIRREL3, TRABD2A, PALM3, MSC, GCNT2, TMED7-TICAM2, RADX, HSPA6, H2AC18, KCNK10, IRAK3, ZFP57, ANGPTL3, TEX14, PRX, SLC6A13, CDC42EP3, COL5A1, SNX16, ZNF385B, CDC6, SLC22A1, CCNB3, C19orf38, RIPK4, NEDD4L, CFAP45, ZNF211, CNTF, DDIT3, RFPL4A, SEMA5A, MASP1, H2BC8, SFT2D3, TENT5C, FAM219A, TMEM108, USP32, GARIN5B, BRWD3, EID2B, INAFM2, NPIPB6, NKRF, PBLD, ZSWIM6, MRC1, ADAMTS15, RYR2, C6orf120, DEPTOR, ZNF713, TUBB4A, CYLD, SPDL1, RAP1GAP2, CYP4F12, SBNO1, ZNF185, TMEM119, GOLGA6C, TAF3, SSPN, DUSP8, ACOX2, NOP58, RASSF2, PLPP2, TNFRSF11B, TYW1B, SH3PXD2A, DAAM1, WNT5A, BCAT1, KREMEN1, TP53, ACCS, ZNF558, LNX1, NEFM, NEB, NUP210L, FAM20C, ZBTB49, PCSK6, SYT5, ANGPT2, DDX39A, MYOCD, CCL7, ZNF362, ID1, TK2, ENO3, CDC25B, SOX4, ST3GAL5, IKZF5, YY1AP1, PRR16, TMEM200B, RHOBTB1, TAF4B, GINS4, D2HGDH, EEF1A2, MED12L, FAM43A, PPP2R2C, MYH15, RBM48, RPL39L, FLNC, PRRX2, NNMT, ALDH1L2, SELPLG, HIC2, ZNF14, MKNK1, CARD9, RASD2, SLC2A1, APC2, SGCD, CEMIP, ZNF654, CCL2, NAP1L2, CCN2, EGR1, FBXO32, ABCA13, ACOT2, MIMS2, CRISPLD2, PBX1, ZNF785, RTN3, KIAA0319, PLD1, RINL, PIMREG, USP15, INPP5J, IL1RAPL1, ATP6V1B2, CDC20, SMIM41, MYH1, GPT, PTGIR, NXF1, SLC17A8, MAD2L1, CTF1, CACNA1B, C17orf100, PTPN5, MED26, DSEL, KLHL22, ID3, TUFT1, KCND1, ARL10, TNR, RSPH10B2, MTUS1, PTPRQ, ZNF280A, IL11, GASK1B, PLPP6, ZFP37, CES1, PPM1L, PCLO, CRYAB, RUNX2, AGAP5, BTN3A3, LOXL4, SMIM43, SYNE4, FOS, PDE7B, CCN4, SYNJ1, COL4A1, NREP, APOL6, CCDC59, TTN, LSG1, ITGA4, MED31, FAIM2, COL11A2, ADPRHL1, MAPK8IP1, PSMC4, FMC1, VLDLR, SHC3, TRPM6, ZNF20, DNAH7, KIAA1755, HCN2, NME7, FERMT3, TRIM72, PDLIM1, ANKHD1-EIF4EBP3, H2BC6, NPC1L1, CHST6, GZF1, HJURP, SHISA3, LRRC37B, TAF7L, MEIS1, C2CD2L, GPR75, SPMIP1, TPM1, PODN, GREM2, SMOC2, CEP55, DBNDD2, LYAR, IFITM10, C4B, MAP1LC3B2, CCDC62, H2BC12, FIBIN, CAMKMT, GPX7, THBS1, OSCAR, PKNOX2, CHD1, F2R, NCAN, ABCB11, PYGO2, HMBOX1, SLC44A1, GPATCH1, MARCKSL1, OLFM2, TSKU, KIF1A, NXN, GRIN2A, CRTC2, EPPK1, APCDD1L, TEX13C, OSER1, DCDC2C, KLHDC2, RTL10, TSPYL4, CD34, SMIM14, DHX34, SLC5A11, GOLGA6B, ARHGAP20, BIRC5, RYR1, CITED4, ANKDD1A, THSD7A, AMH, ITGAM, ATXN7L2, TTYH3, FOXM1, ACTBL2, H2BC18, CEP68, SACK1D, LMTK2, SLC2A10, LRIG1, MYH14, PDZK1, PTGES, RDH10, SCML2, RGS18, GCM1, SLC39A12, AOC3, PIGZ, GRIK5, CTTNBP2, MFAP4, SPANXB1, SAFB2, SEMA3B, ABCA8, GCNA, SPDYA, MAFB, CSGALNACT1, CHRNA1, LUM, ASB13, ESRRB, PDE4B, RNF150, TRIB2, DACT1, KIRREL2, SNCB, IRF2BPL, VAT1L, ANO1, IDH2, RPS6KA2, PKLR, TAC1, PTAFR, SPACDR, ZNF547, TAGLN3, TSHZ1, CPXM1, MYH10, C14orf132, DNM3, SPRY1, SULF1, HTRA3, MAP1LC3B, CWC25, SDCBP, KLF2, OBSCN, MARCKS, HILPDA, IFRD1, PDGFRL, BAHD1, CCDC150, RGCC, VMAC, ZC3H11D, PHF13, SNIP1, DIO2, CNTROB, ZFHX2, ZNF669, CFAP53, FKBP7, CACNA1E, ZNF222, MT1E, CHKB, MAOA, USH2A, MAP3K9, SERPINF2, KDM6B, MEST, MYPN, P2RY2, FOSB, KBTBD7, TMC5, SPINT1, ENAM, RIPOR3, KLC3, FAXDC2, ATOH8, RUNDC3B, ITCH, PYGM, MCOLN1, ULBP2, DNAH17, CARD11, LRIF1, ARID4B, SLC2A14, CCL11, ZNF850, SLC8A2, BMP10, GOLGA6A, ST8SIA5, H4C8, ANGPTL2, F2RL1, WIPI1, ACOT1, OTOGL, SRRT, SERPINB2, ONECUT2, SRRM5, FHDC1, TGFBR1, LRG1, AKAP17A, CELSR3, SHROOM3, SAP30BP, LMOD1, ATP6V0A1, FLACC1, PPFIA4, DPYSL2, ADAMTS4, PIK3R2, TG, UBR3, RAB7B, SLC22A23, FAM184A, ADAMTS5, F2RL2, ASIC3, TGFB2, TMEM236, COL3A1, CXCL12, MYBPC2, PCDH18, HMGCS1, ZKSCAN5, ZNF34, WNT2B, PER1, EDN1, MARVELD1, SCAND1, AGER, SNAI2, LOX, ITGAX, MYH2, GDF9, ATP6V0A4, BRD2, CNIH2, TRPA1, CCDC170, ZNF469, FLRT2, EN1, FAT2, ADAMTS18, HOXC10, AURKC, UNC5D, SLC9A1, CLEC14A, STAB1, SCML1, PNP, DSCAM, LBH, MYO1A, CXADR, CCSAP, NHLH1, PITHD1, C4A, OVGP1, IL6, TK1, AFF3, CYP1B1, ADAM12, C11orf96, FZD2, AKAP19, SLC17A7, TMEM187, PHF1, TXLNG, NUDT18, CORIN, TYMS, TINAGL1, ADGRE1, TEX19, CDK5R1, GUCA1B, C1QTNF6, IGFBP3, AVIL, COX6B2, BEST3, ATP7A, MYH8, MN1, ZNF845, NPR3, SUPT6H, ANKHD1, PROX1, ISL2, ATF7-NPFF, CPNE9, RLF, ZNF560, ZNF432, GDPD3, KCNE5, ITGA7, CLDN11, CLN8, ACBD4, KBTBD8, RELN, F8A3, RNF103-CHMP3, MYBPC1, SPDYE3, MAST1, ABCB1
